Paper: PMC2760933
Gene lists read by software from the paper's tables and supplementary files (Rummagene). Names were converted to human gene symbols, whatever the organism studied; row order is not kept.

Column: v1.xml-Table_1-Protein_symbol
Genes (36): PNP, WDR1, CA2, ACTG1, MGLL, CCT2, PGLS, IDH2, PLEK, PARK7, CAP1, P4HB, PKM, TUBA1B, U2AF1, GPX1, GSN, TPI1, OXCT1, TUBA1C, VCL, PSMA5, PSMA2, FGB, ENO1, FGA, TPM4, RSU1, TLN1, GPD2, ATIC, ANXA2, GAPDH, RAB7B, PRDX3, SOD2

Column: v1.xml-Table_2-Protein_symbol; v1.xml-Table_3-Proteinsymbol
Genes (5): GPX1, RSU1, GSN, P4HB, SOD2
